Paper: PMC3201947
Gene lists read by software from the paper's tables and supplementary files (Rummagene). Names were converted to human gene symbols, whatever the organism studied; row order is not kept.

Column: pone.0026277.s001.txt--Complete_list_of_drug_target_genes
Caption: list of the KEGG functional enrichment of these genes can be found in Supplementary **Tables S1**  Complete list of drug target genes for RA, downloaded from Pharmaccogenomics Knowledge Base website is shown in Table S1.(TXT)  Click here for additional data file
Genes (49): ABCB1, ABCC2, ABCG2, ADA, ADORA1, ADORA2A, ADORA2B, ADORA3, AGFG1, AMPD1, ANPEP, APP, ATIC, BLTP1, C5, C9orf72, CD14, CD33, CERS6, CLCN6, CXCR2, CYP1A2, DHFR, DHODH, DUSP1, ELP1, FAM3C, FCGR2B, FCGR3A, FOLR1, FPGS, GBP6, GGH, HLA-DRB1, HLA-G, HPRT1, IL1B, IL1RN, IL2, IL6, ITGAX, ITGB2, ITPA, LTA, MAP3K1, MOB3B, SPECC1L, TRAF1, TYMS
